Paper: PMC10689972
Gene lists read by software from the paper's tables and supplementary files (Rummagene). Names were converted to human gene symbols, whatever the organism studied; row order is not kept.

Column: CTM2-13-e1442-s002.docx-2-Overall_survival_of_CLL_patients_3
Caption: blood collection, as previously reported. 26 Patients’ characteristics are provided in Supporting Information Table **S1**  Supporting Information  Click here for additional data file
Genes (31): ACER1, ACER2, ACER3, B4GALNT1, B4GALT6, CERK, CERS2, CERS3, CERS4, CERS5, CERS6, DEGS1, DEGS2, GALC, GBA1, GBA2, GLB1, KDSR, SGMS1, SGMS2, SMPD1, SMPD2, SMPD3, SPTLC1, SPTLC2, SPTLC3, SPTSSA, ST3GAL5, ST8SIA1, UGCG, UGT8

Column: CTM2-13-e1442-s002.docx-3-Overall_survival_of_female_CLL_patients; CTM2-13-e1442-s002.docx-4-Unnamed_0
Caption: blood collection, as previously reported. 26 Patients’ characteristics are provided in Supporting Information Table **S1**  Supporting Information  Click here for additional data file
Genes (59): A4GALT, ACER1, ACER2, ACER3, B3GALT1, B3GALT4, B3GNT5, B4GALNT1, B4GALT6, CERK, CERS1, CERS2, CERS3, CERS4, CERS5, CERS6, DEGS1, DEGS2, FUT1, FUT2, FUT3, FUT4, FUT5, FUT6, FUT7, FUT8, FUT9, GALC, GBA1, GBA2, GLB1, KDSR, POFUT3, POFUT4, S1PR1, S1PR2, S1PR3, S1PR4, S1PR5, SGMS1, SGMS2, SGPL1, SGPP1, SGPP2, SMPD1, SMPD2, SMPD3, SPHK1, SPHK2, SPTLC1, SPTLC2, SPTLC3, SPTSSA, ST3GAL1, ST3GAL2, ST3GAL5, ST8SIA1, UGCG, UGT8

Column: CTM2-13-e1442-s002.docx-7-qPCR
Caption: blood collection, as previously reported. 26 Patients’ characteristics are provided in Supporting Information Table **S1**  Supporting Information  Click here for additional data file
Genes (8): BAX, BBC3, BCL2L11, CCNA1, CDK1, EGR1, RPS6, UGT2B17
